Paper: PMC9283781
Source: Rummagene, which extracts columns of genes from supplementary tables. Genes are given as human symbols even where the study used another organism, and not in the table's order.

Column: Table_3.xlsx-supplementary_table_3_FC-Supplementary_table_3_Fold-change_of_2023_genes_in_12_expression_patterns
Caption: 15 (23.8%) for subsolid nodules, and 37 (56.9%) for solid nodules (p < 0.001, **Supplementary Table 3**)  Click here for additional data file
Genes (1997): GPRIN1 RNASE8 DPP4 RECQL4 HSPB6 EYA4 CASQ2 APOBEC3A RGS2 CLDN24 PLCB4 PODXL2 LY6D IGFBP6 SLC35F3 CLEC4D LPL MESP2 AP1M2 ADAM11 RGS5 KCNJ11 KRTAP5-1 HK2 GCM1 IL4I1 BIRC3 MYH13 SYNPR CLEC4M S100A12 RGS9BP ARSH TTC39A GALNT14 ACKR4 SAPCD2 CLEC3B KCNA10 ATP6V1C2 EDN3 LGSN FGFBP2 HSPA12B CTSE IGFBPL1 PGLYRP1 DHH GNAZ CLDN9 PCDHGA2 COL5A2 MATN2 SBSPON ADAD2 SCN3B IVL AEN GATA2 VIM C1QTNF3 PALM2AKAP2 RXRG RAD51AP2 RAMP3 OCA2 ELAVL2 ZNF682 SACK1B ITGA8 LMO2 FZD1 HOXA4 CA4 IL31RA CA9 TEX55 GRIK2 PPP1R14A TXNDC17 PRKACG PAMR1 B3GAT1 MPZL2 GPC2 PRR5-ARHGAP8 SLC47A1 SLC16A10 KLHL30 PTGIS IHH C19orf84 PSG3 CD34 CIMAP1C AFAP1L1 HEMGN PGAP4 ASPG WFS1 PRR5L HTR1B SCTR CHST3 SULT1C2 GPC6 EDDM3B PCDHGA12 SYNDIG1 ANKDD1B GABBR2 CD27 AOC3 FBP2 VAT1 TDRD5 HOXA5 IZUMO1 COLGALT2 GRAP SOX7 ORC1 FLNC MDK REEP6 C5orf46 OVOL1 CNN1 ECSCR PCP4L1 GPR4 PLA2R1 SH3BP5 PLA2G2C FRMD3 PI16 CXCR2 KCNK1 FERMT1 IL22RA2 APCDD1 YBX2 CDKN3 IL5RA SEMA3D OR5P2 TRPV4 FAP TMED3 PRIMA1 KIF26B HABP2 ARHGEF4 HBM RD3 ABCG2 ADAMTS9 EZH2 H3C15 SPINK5 ATP6V0A4 ADAMTS7 TMEM92 CCR7 TMC5 RAP1GAP GUCY1A2 ADRA2C GADL1 HS6ST2 FCGR3B CACNA1I LY6K EPHB6 CACNG1 STARD8 TESC PADI4 ADAMTSL3 FREM1 COLEC10 PON3 NECAB1 ITGB6 SRMS FOXA3 CHRM1 RRAS AVPR2 FRMD5 CHST1 NHERF4 SERINC2 TMEM217 ZWINT RAB44 STEAP4 H2BC13 EDNRB KIFC1 DNAJC22 GZMH TUBB3 EDNRA GYG2 ATP1A2 CRB2 NTRK3 DEFB134 TMEM88 BCL2L15 STYK1 PPP1R36 TPX2 DIPK2B COL17A1 RSPO2 CTSV TPPP PARVB LILRB2 NPR3 BRIP1 COL1A2 LAMC3 CELSR3 UPK3B C20orf202 SLC2A1 H2AC13 CD1A SYNM HOXA3 CETP BAAT EMP2 MMP7 AKNAD1 HTR3A RASSF9 CLSPN BDH1 LTB TAF7L ZDHHC9 SMKR1 IL24 CLEC17A MYEOV TRAF4 NRG1 GRB14 TBC1D26 ABCA12 MYOM2 NCAPG CEACAM3 GIPC3 LGALS1 ITGA10 SLIT3 FGF17 HHLA2 ENTREP1 GPM6B DEPDC1B SACK1D ACE MELK GFRA2 PCOLCE2 ALAS2 POF1B PDK4 HOXB7 MYO3B SFN CBLN4 RNF182 HEY1 COL6A6 SMC1B ESCO2 TMC4 CCL17 STRA6 TRIP13 TTC16 FABP4 CDCA2 OXT SIX4 PABPC5 LRP1 CACNA1E CLEC4E FCRL4 PNMA6A TREM1 CDCA8 FRMPD3 XG CAV2 GSTA1 FAM43A NRXN2 ELFN2 KCNJ1 FCRL2 PCSK1N GSTM5 TNNC1 EBF1 TNNT3 TMEM132E CFTR SCG5 TTLL2 DAB1 EFNB1 AQP4 BTNL3 MUSTN1 VAMP5 CHRNB3 GSDMC PAPPA2 KRT73 RHOJ CSGALNACT1 NYAP1 NPBWR1 EGFL8 SLCO5A1 TINAGL1 CDO1 SPSB4 TFAP2C MME IGF2BP3 NLRP12 PROZ RET TMEM213 EEF1A2 UNC5CL GPC3 NUP210L ZSCAN4 CEP55 EGFL7 WNT9A TIE1 LAMP5 HSD11B1 OSR1 LMOD1 FIBCD1 GFRA1 CDCA5 FOXF1 RBP1 KIF12 NTNG2 FXYD1 PDZRN3 CPEB1 H3C13 TCEAL7 MMP3 COL4A6 TSHZ3 TNFRSF10C CYP26C1 ADAM33 GJB2 C8orf88 CST2 TP63 CCNB2 COL6A2 EPHA10 EEPD1 KCTD15 GJC1 DENND2A GCNT3 S100A4 FOXF2 DYNLT5 HOXA7 FIBIN ACTN2 QRFP PTH1R TOX3 ANGPTL1 HELB JAKMIP2 S1PR1 MMP11 SLC26A8 FZD9 KIAA1614 PCDH15 CD14 CENPI MGAT4C ZNF366 DLX6 ZFP36 WFDC3 PCDHAC1 SLC34A1 TMEM132C YPEL4 PWWP3B CORO6 CDH15 FOXM1 PIGA BCL2L10 KIR3DL1 TRIM58 FGF2 POU2F3 PALMD LY6G6C TOP2A PRSS37 GPD1 CCNB1 FBLN5 RS1 BCAS4 SLC15A1 ERV3-1 LHFPL5 TMEM97 CALCRL PCDHGB1 RTKN2 RSPO4 TCF24 GP9 TLL1 TNFRSF12A FAM3B H2BC15 CLPSL2 KHDRBS2 ECEL1 CCL13 MUSK GIMAP5 PGM5 HEYL SEMA6A PTPN21 KIF2C CACNA2D2 KRT83 CATSPERB RXFP1 GGTLC1 ACOXL CENPF PARPBP ST6GALNAC1 GINS1 TMEM47 CATSPER4 IL17REL PTTG1 WNK2 CNTFR ANGPT4 BARX2 RGS9 NXPH3 BTNL8 NEK2 RAPGEF3 SRD5A1 HMGB4 LRG1 CMKLR1 ZNF676 BSPRY ASPM SFRP1 CYP2C19 SLC28A1 CTNND2 CXCR1 CLIC5 LRRTM4 CAMSAP3 BLNK WDR62 TOX2 CRIP1 KLF2 MMP10 CFAP20DC KCNA5 FA2H NAPSA CLEC14A VSTM4 RASEF OR2B11 TNXB LDB2 GCOM1 SPDEF EXOC3L1 KL SACK1A SOHLH2 CTSH UPK1A MGAT3 SLITRK2 UGT2B4 KRT16 TSPAN7 DGCR6 MASP1 CIT RBP7 TRIM71 HPCAL4 RARRES2 LAYN ZNF165 ITPKA RGN ZNF695 RAI2 ANKRD22 TTC6 PROM1 CD207 RGCC SCIN TTLL7 CNGA1 KISS1R CAB39L SH3GL2 LRP4 DNASE1L3 GPC4 SSR4 FCRL5 TENM2 NTNG1 CAPN8 TNFRSF8 CPNE7 F10 CLDN18 ENAM ARHGEF39 PDLIM3 RHBG MZB1 CES1 SIGLEC11 TCF15 HECW2 NOS2 MGST1 PAPOLB MEGF9 SMPDL3B KLK10 SCN4B VWF KIF18A PHLDA2 ISLR VTCN1 CIMIP6 GAD1 CLEC5A LMTK1 SLC1A7 DLX4 TBX2 KREMEN2 CNTNAP3B SSTR4 FFAR4 GGT6 RETN KIF14 SLC24A2 MYLK HORMAD1 IYD MALRD1 RUNDC3B KRT39 RAMP1 ANKRD1 HSPB2 MYH10 CNTNAP2 CD36 RNASE1 KLHL33 TDO2 CDC42EP2 RBBP8NL CTSG PCDHGA3 SLC46A2 HMMR DSPP ADAM28 RPEL1 CKS2 BAALC ASTN1 COXFA4L3 DMRT2 SEC11C EPB41L3 SYNPO2 MMRN1 PRR11 PGM2L1 INSC FLRT2 MEIS1 TK1 LMO3 H3C14 MMP9 WNT3A LUZP2 CCK TAMALIN ASF1B PDE5A COL11A1 COXFA4L2 TCF21 GSG1L ACSM3 TSPAN18 IL23A ALPL MAP2 HEPN1 PKIG HRCT1 FAM178B SOX17 CTAGE9 SLC4A1 TGFBR3 HCAR1 ST6GALNAC3 C8orf58 BNC1 SOX18 NT5C1A MNX1 H2BC5 C10orf105 ZP3 IL2RA RSPO1 WFIKKN2 SLC29A2 RAET1L SAMD10 DMP1 TNC KCNQ3 PCDHGA4 KRTAP5-2 FAM171A2 OR2B2 CPT1B LBX1 HOXC10 CHRM2 SOSTDC1 MALL AQP9 KLF11 GYPC RAD54L C9orf152 GGT1 LGR4 SYDE1 TNIP3 CTAGE6 AMY1C CLUL1 KIF5A TBX21 ITLN2 NUAK1 SDC4 FOLR1 VIPR1 HEG1 CABP1 KSR2 ARHGEF15 CD79A ZNF774 TNFRSF9 F12 SIX1 PGLYRP4 RHCE DPP10 GPSM1 ACVRL1 GREB1L PCDHGA8 FEZ1 CCDC85B NTRK2 OR13H1 SYT7 PPP1R1C GCK KRTAP4-1 ALDH3B2 S100A8 ST6GALNAC5 SLC6A4 DSCAML1 EDN2 ELAPOR1 ACKR3 GLIPR2 KLF4 VMP1 DPYSL3 POU6F2 KANK4 TIMP4 ARHGAP40 ARSI CLDN5 GDNF SEL1L3 SMIM43 SLC16A7 AZGP1 SEMA3G SPOCD1 COL4A2 OCIAD2 HAS1 DPY19L2 CASP12 IL3RA SLC2A14 SYT15 H2AC11 ADARB1 WDHD1 ANLN EDN1 PALM COL5A3 TSPAN2 MTNR1A GLP2R BNC2 TPO VEGFC PAQR4 ACHE SALL4 DNAJC5G B3GNT6 LCN2 INMT CFD GZMB PLD5 FCRL6 NT5E MATK ANO1 KIF4A CEACAM1 ADH1B PDZRN4 ARMC9 MKI67 SNCG KISS1 DNAJB13 ANKEF1 MTFP1 TMEM179 FAM111B IGSF10 NPC2 ADIRF CPED1 NEXN LTA CHRNA2 ADAMTS14 CFHR3 NQO1 CCN5 SLC44A5 LRRC4B CCNE1 KCNQ5 AGTR1 DDX53 DPEP2 PLAC1 NGB GALNT13 EPHB2 MYL3 LRTM1 TBX3 VIP FUT3 MYH2 H1-6 MYADM KRT72 CXCL17 ST8SIA6 TMEM74B ADCYAP1R1 CREB3L1 FZD10 PAK6 CD300LG CD93 NALF2 SULT1C4 AARD KRT3 SCN8A DDX4 GPR160 SFTPC TLR2 ROS1 LTBP4 ECRG4 FZD4 ADAMTS2 TMEM252 CCDC85A SMLR1 SLC22A3 TTK HOXA2 FOSB NHS TMOD1 ABLIM3 NAT16 CRABP2 PDGFB CHRDL1 POU2AF1 MAMDC2 SORBS3 HGD MRGPRF KIF4B SACK1F MN1 ADCY4 C3orf52 ZNF90 ELMOD1 SLC11A1 ID1 PABPN1L SLC27A6 CNR2 DAO PLEKHS1 CYP3A7 PNMT FOLH1 KCNN4 EMCN EYA2 ABHD6 SEMA5A CCNP FBXO40 ANKRD2 PNOC KCNT2 FAAH2 C12orf42 NGEF FGF11 LSR SLC7A4 COL22A1 GALNT3 H1-5 DEFA1 EPN3 FUT6 PPARGC1B GIMAP8 MCIDAS ACR CCR6 TSKS PZP NMUR1 KIF20A HIGD1B EDA2R CXCL12 RBMXL3 ANO2 SLC24A4 IL33 ZNF423 SGPP2 WSCD1 CCDC116 DKK2 C16orf89 HOXC11 E2F7 BMERB1 CRYGN STK32A GTSF1L SCD5 C1orf53 THSD7B IQGAP3 SLC5A4 SLC14A1 ZNF697 APLN CSNK1A1L DDR2 LGI4 KLHDC7A MRGPRX2 CCL19 FBXL7 IGFBP3 IGFN1 SERPINA1 RANBP17 HES6 PLTP ABCG5 ACY3 NUF2 PPP1R17 MSX1 LILRA6 ZNF730 B4GALNT4 LARP6 MIOX ENDOU DNAH14 RHBDL2 ETV4 CORO2B NKG7 RASAL1 DYNAP ANKRD35 JPH2 GPC5 CENPA DCLK1 STIL PLAU TMEM45B MANEAL NRARP NOX1 PPP2R2C MCM10 GFI1B XDH CCR4 FOXP3 FBXO16 LILRA1 OR5AK2 HBZ SLCO1A2 BUB1B SULF1 EHF PPM1F GATA5 HBB NPY1R TNFAIP6 AQP2 NYNRIN CAV1 RNF112 LHFPL3 PDLIM2 GIMAP6 DOCK6 FEZF1 MGARP ARHGEF16 KANK3 NRN1 ABCC3 PLA2G4F ZYG11A PCLO FXYD6 SPC24 GJA4 BHLHA15 HAMP CD300LB SFTPA1 STAB2 ANGPT1 LIN7A SCNN1D PRKG2 XBP1 SGCA HOXC9 ADM2 RELN ABCB1 ATP10B CASR PARM1 ENHO GIPC2 PABPC1L POLQ GPA33 TMEM163 TEK RAB27B PRLR ABCA10 FAM167B DCST1 CARNS1 OASL REP15 SPON2 ADRA1A KCNH2 TMTC1 XRCC2 NR0B2 ADRA1D RGS17 KCNK3 DEPDC1 OMD SH3TC2 COL1A1 AIF1L LPCAT1 MYOC RAMP2 SFRP5 ZNF536 CYYR1 FCN3 KPNA7 IGSF9 DES CFB TLL2 DLGAP5 C8orf34 CBY2 N4BP3 HYAL2 MOGAT1 C22orf31 PTPRB ADAMTS15 PPP1R14D KANK2 SLC44A4 ASPRV1 SCN2B TMEM200B PITX1 CTRB2 MARCO SCUBE1 TRIM54 SLC22A8 LOXHD1 HLA-DQB2 ICAM1 GPT2 CHST6 LRRC15 GALNT9 FAXC AK4 HBA2 DNAH8 PURG BSND GPER1 DSCAM CD19 CAMK2N2 RAB19 ARC MMP15 TMEM156 TFAP2A H2BC18 SYNPO2L GNG11 TICRR CASKIN2 CA3 BMP8A LINGO1 GPLD1 MGAT5B PPFIA4 TCAP MYZAP LRRC31 OLIG2 FAM181B HIF3A PTPN5 PDE1C CDC20 DNAH2 MEX3A MLPH MUC1 NR5A2 FAM180A GPR153 DACT3 SBK1 LAMA4 UMODL1 SLC19A3 ALOX15 PLOD2 TUBB6 ACTG2 C6 SHANK3 CKMT1A GLT1D1 RASGEF1A SLC51B RASL12 MSRB3 FOLR3 DUOX1 UPB1 EFNA2 HPN TMPRSS2 SGCD ECT2 OIT3 EML1 PCDH11X SUSD4 TBX4 SCGB2A1 IL7 STXBP6 S1PR5 KLRF1 ENPEP CD1E CHODL SH2D1B CNTNAP3 PRODH CYP8B1 PGCKA1 GJC2 WT1 GRIK4 PRX PTGDR ZNF728 SLC22A25 VWC2 DSP VIT CEACAM6 MARCKSL1 ENPP2 G0S2 CCDC178 RASGRF1 ARHGAP6 SLC6A13 GLS2 WNT3 ERG STON1-GTF2A1L CNRIP1 RRM2 CCL22 CAMK2A DPT KCNC2 TCEAL6 ZFPM2 RIBC2 ADAMTS8 CAPN11 SCGB3A1 CCL7 JAM2 PCDHAC2 COX7A1 CST1 IHO1 GREM1 MCAM ADAMTS16 PTCH1 CD248 CDH13 PMCH NR4A3 LRRC32 GRHL1 SIX6 CNFN NCAPH LIMS2 PPFIBP1 OTOGL MB BIRC5 ARL14 H2AC21 RGS6 HCAR3 CYP2C9 GBP4 GPM6A TNR IGFL4 CHRNA6 DPP6 SLPI UBE2T HAPLN2 KRT15 PDE7B DCAF12L2 UNC45B LAPTM4B ZNF835 SH3GL3 CACNG4 CLDN14 SIPA1L2 CLDN3 PPARGC1A ZNF648 TIPE3 MYBL2 GOLT1A LGI3 CDCA7 USHBP1 GDF6 HTR3C ERVV-1 KIF11 HLX SPTBN1 DCLK3 GOLGA7B KLK11 ID3 PTCHD3 BIK VWA3A C1QB KRT80 FMO2 NR4A1 CDC42EP5 COL6A1 HBG2 AOX1 SEMA3E PKIB KCNIP1 HBG1 CALD1 HKDC1 SNX22 MBIP CHL1 ACBD7 BMPER RBP4 LRIG3 SLITRK3 PTCRA SEMA4B FAM89A EPHA3 RNASE7 COX4I2 KIAA1549L CYP26B1 TMPRSS6 PIGR CDH5 HOXA6 CES3 SLIT2 ADRA1B TLR10 KCNJ15 CASS4 ABCA9 SOX2 TNFSF15 FAM124B CYP27B1 CDH23 PEBP4 ZBTB16 KCNJ16 SEMA3F S100A3 FLT4 CALB2 ARHGEF26 EHD3 DCC PTGDR2 SH2D3C BLK PPBP RECK SYT16 CKMT1B CRYM COMP GASK1A KCTD16 MYH11 SMAD6 TAL1 RXFP4 GDF15 CALHM2 KPNA2 ADAM12 PLA2G10 FGFR3 ADTRP SCARA5 C1orf115 TMEM178A MS4A1 KIF15 SLC7A5 MYL1 NHERF2 DBX2 TMEM184A CX3CR1 H2AC18 RNF212 H2BC11 CRYBB2 CLMP SVEP1 CILP2 TRIM2 PFKFB2 SAA2 PGLYRP3 PLXNB3 KLF17 EBF2 CEACAM5 GPX3 TIMP2 KIF18B DUSP26 BMP6 GHR C11orf87 HLA-DOB CDC45 DUOXA1 CD5L CRTAC1 PCDHGB7 GNLY ANKRD34B LMCD1 CYP1A2 ELF3 SPINK2 SPAG5 S100B PCDHGB4 E2F2 OLFML2A SMIM22 SNAI2 POU4F1 TMEM100 ENTPD3 LEPR DST ITIH5 PRF1 PLAC9 EXO1 FAM169A P2RX6 PCYT1B DCHS1 ZDHHC14 GCAT SLC12A8 KIF26A SUSD3 DCN MAL DLX3 KCNJ12 CLIC6 ROBO4 TMPRSS11E BDNF FAT3 CAV3 BTNL9 TMIE FOXC2 ARHGAP8 ADM BNIP5 TMEM59L SEZ6L2 UGT8 NDRG4 PCK1 CAMK2N1 ABCB5 HCAR2 HSPB7 PLEKHN1 CRIP2 SLC22A10 AKAP12 MOGAT2 P2RY6 RFX8 SLC8A2 AHNAK HROB NACAD ENPP5 TMPRSS13 GAS1 H1-8 PRR7 MFAP4 GRIA1 ILDR1 SLC22A24 EGR3 PTP4A1 SLC16A12 MT1M TRHDE LOC102724197 OLFML1 NPR1 STEAP3 HOXB13 PATE4 MAST1 FGFR4 DIXDC1 CT83 ADAMDEC1 LCNL1 OLFML2B SLC2A5 GPR87 B4GALNT3 REM1 ACSL5 PRPH2 SIX2 P2RY1 JPH4 SLC34A2 ZG16B WFDC2 CLDND2 AGL ITGA11 MESP1 CCNE2 LCT MYO7B CD109 CPA4 P4HA3 AOC1 NOVA2 TROAP CMTM5 VGLL3 NPDC1 WFDC1 GAS7 SAMD14 COL10A1 FAM107A CKAP2L PROM2 RNF144B GGCT LGALS3BP PRKAG3 GRK5 FPR2 KRTAP5-7 H2BC26 MEGF10 PLA2G2A CSPG4 OVCH1 HJURP CHAF1B GIMAP1 NKX3-2 SIRPG ZBED2 ATOH8 AFF3 UPK3A TMPRSS3 FHL1 C10orf62 PON1 CDH17 NBL1 RARRES1 SLC22A6 SCN7A ENTREP2 NXF3 SGCG SASH1 CRISPLD2 TNFRSF17 CEP70 PRRG3 CPNE4 FOXB1 NRG3 TNNT2 HDC PDE2A FAM110D RIN2 WFDC10B NCKAP5 TMPRSS4 CDH1 AIM2 RAB40A ESPL1 TRIM31 ABI3BP BANK1 CTHRC1 APOBEC3B PYCR1 LRRC8E MAG SIRPB1 AURKA BMP3 PHYHIP KBTBD13 SLC52A1 GKN2 ONECUT1 SFTPB NKD2 TSACC KLRC3 KIR3DL2 KRT4 STMN2 FNDC1 OTX1 EN2 DLL1 ASPA GPR137C ANXA3 LY6G6F OPRK1 EFCC1 C1QTNF7 CCDC160 GLB1L3 AQP5 CYP27C1 CENPE KDR ADCY8 MAOB FRMPD1 EFNA3 PRSS22 AURKB CILP CCDC54 MSR1 KAZN TFCP2L1 OTC LAD1 SYCE3 PCP4 FAM20A DNAJC12 RSPO3 AGR3 ARHGAP28 ARHGEF38 LILRA5 SNCA KLF15 HEY2 GRIP1 CISH CTNNAL1 SCN1A KCNS1 CYP2J2 GPR17 PKNOX2 PKHD1 STEAP1 CDKL2 ACADL CDKN1C MYCT1 PDE6A PKHD1L1 GLB1L2 RGS7 PTPRQ ARAP3 NRK SPP1 CYP2C18 PEAR1 GPR37 PRSS23 TGFB1I1 SRRM3 CLEC1A NKD1 SYT12 LAMP3 PCDH18 PCDH7 AHCYL2 CPA6 LCN6 MTCL3 C8B NHSL2 TMEM132D CNNM1 B3GALNT1 FAM167A HSPA2 CCN6 MYBPH SNTG2 PRELP KLRG2 STX11 FADS6 ACRV1 HOXC13 MIXL1 PCDH10 KCNA4 GLI1 FOXE1 HPSE2 ALPK2 NUSAP1 SRPX C4BPA NR4A2 SH2D4B ODAM WIF1 SLCO2A1 SULT4A1 WFDC13 KLRD1 AQP3 MXRA5 SPRED3 C1QTNF5 SPOCK2 SKA1 HOMER2 A4GALT WNT10A GARIN4 PMAIP1 CELF5 ARSL GYPE PTGER3 SPAG8 OGN TPSG1 DDIT4L PRC1 RASIP1 CSRP1 TMEM63C TIMP3 LCN10 HMGB3 NES TMT1B C7 PKIA MATN3 GJB1 MAS1L XKR9 KCNMB4 FGFBP1 CSF3R BCL6B PLA2G2F OVGP1 GPR39 RADIL HOXD1 THBS2 UACA CDC25C MYBPC2 DNASE2B PCDH12 CCL21 CCDC68 ALDH1A2 NOS1 F2RL1 NDRG2 HOOK1 CLDN1 KCND3 NCR1 CSMD2 FAM228A FUT1 GPRC5C FHL5 HBA1 COL13A1 CLDN2 FRMPD4 IGFL2 CAMK1D FBXO43 CPE CDH19 TBX15 UBD PLA2G4D SLC22A31 ABCA8 DLGAP2 MYH1 MAP3K9 GOLM1 GUCA2A GGT5 AGER EGLN3 EPAS1 SPARCL1 HOGA1 SDR42E2 IL33R PRSS50 PRG4 SEPTIN4 CAMP SLC7A11 SLC25A48 DLEU7 SELP RBPMS2 PANX2 BCAT1 KIR2DL3 ABCA6 UBE2C EPHX4 PF4 SLC29A4 ZPLD1 SLC6A7 GTSE1 CDC6 AGR2 EPB41L2 NCCRP1 CDKN2A OR6K3 FGR CLDN4 CP CHI3L1 IRF4 CCBE1 VIPR2 PKMYT1 CBLC RBP2 C10orf67 TMEM204 SECTM1 WNT7A CLEC4F XAGE1B CCDC150 SOCS2 CAPN13 GALNT16 MPL AQP6 CCIN GALNT10 ANKRD18A ELF5 GRIN2D H3C12 VCAN ZNF703 AGRP ATP1B1 PLCXD3 IQSEC3 KCNK7 RPL39L SCUBE2 CNGB1 MYL9 SRPK3 FGF10 DIO2 BEND2 SSTR1 CXCL13 MYADML2 GRHL3 NDC80 TNFRSF13B CLSTN2 PRPH IL12B GUCA1A ROBO2 PKDCC HSPB3 KIF17 FBXO32 NEIL3 CCN4 LRATD1 OR5P3 CDH3 LCN12 ZNF365 ANKRD53 MDM2 SERTM1 FGD5 CCR8 TENM4 NTN1 TRAIP EGF KCNK5 PDZD4 HNF4G NOTCH4 SMTNL2 MMRN2 FAM162B ORM1 EDDM3A C1QTNF2 LIPN ZDHHC19 CASP5 CCDC80 EDA SLC26A7 OR52K2 CLCNKB NID2 ANKRD65 USP26 COL3A1 LYVE1 FBLN1 TEKT5 PAX9 RUNX1T1 DOK6 BEX2 FOXA1 CHEK1 HIC1 COLEC11 OXCT2 ADAM29 NPAP1 TMEM150B BUB1 THSD1 DYSF HMCN2 BCHE CRYAB DRGX NXPH1 PCDHGC3 ZNF486 GUCY2C VSIG4 ABCA4 GLOD5 ART4 PCDHGA6 RUFY4 HAVCR1 CCM2L

Column: Table_3.xlsx-supplementary_table_3_FC-Unnamed_7
Caption: 15 (23.8%) for subsolid nodules, and 37 (56.9%) for solid nodules (p < 0.001, **Supplementary Table 3**)  Click here for additional data file
Genes (5): EXOSC8 EXOSC9 EXOSC10 EXOSC6 EXOSC2
